Paper: PMC7103328
Source: Rummagene, which extracts columns of genes from supplementary tables. Genes are given as human symbols even where the study used another organism, and not in the table's order.

Column: main.nxml--Gene_symbol
Caption: PCR. The relative quantification by real-time PCR suggested the creditability of the array analysis (**Table 2**)  Comparison of the gene expression levels in S2-expressing Vero E6 cells analyzed with microarray and real-time PCR12ATF1Bcl−xLCDK6CYCSGRP78GRP94IGF2IkBkBJunDMAPK1
Genes (108): TMX1, BCL2, NOTCH2, ANAPC5, ZMAT3, CDC25C, MAPK1, KIF22, TNFAIP8, ISG20, HIPK3, SMC5, BRCA2, CDC25A, PARD6B, RHOB, RPL4, TSPAN31, CCND1, RBBP6, BUB3, GSN, RNGTT, BIRC3, MAD2L1, APBB2, TNFRSF21, PURB, LIMA1, API5, BTBD7, FBXO45, CDCA2, PAFAH1B1, ARHGDIA, MAP7, CLINT1, CYCS, HIP1, DDR2, FUS, CASP2, DAPK3, NF2, BCL2L11, TSPAN2, ANXA4, LGALS7, IGF2, CCNG2, GSPT1, PPP2R1B, RIF1, DAZAP2, BAG2, S100A6, PSEN1, DLG1, STK3, SGK1, XIAP, RERG, CDKN2B, CD99, GPC4, TNFRSF19, FAF1, EPB41L4A, GTSE1, CFL1, ASPM, MPHOSPH9, CTSB, EML4, CCNE2, ENPEP, PAK3, CSTB, IP6K2, CDK6, PPIG, CASP8, TGFA, TUSC2, WWC2, CTNNA1, NEK9, NEK2, DAB2, DUSP1, UHMK1, SH3RF1, AJUBA, TNFAIP3, STK4, DYNC1H1, ADAMTS1, JAG1, HSPA5, SSR1, MCL1, IFT57, ZFP36L1, VEGFA, DDIT3, SKP2, GAS1, NUCKS1

Column: main.nxml--Gene_name
Genes (7): ATF1, MAPK1, HSPA5, CDK6, HSP90B1, CYCS, IGF2
